Paper: PMC5458117
Gene lists read by software from the paper's tables and supplementary files (Rummagene). Names were converted to human gene symbols, whatever the organism studied; row order is not kept.

Column: ncomms15335-s3.xlsx-Sheet1-Unnamed_3
Caption: Supplementary Data 2Target-probe panel of hepatocellular carcinoma
Genes (637): A2M, ABCA2, ABCA4, ABCC10, ABCG4, ABLIM2, ABTB3, ACACA, ACP1, ACSS1, ADAM12, ADCY2, ADCY3, ADGRB2, ADGRD2, ADGRG4, ADGRL1, ADGRL3, AGAP4, AGPAT3, AHNAK2, AIM2, AJM1, AKIRIN1, AKNA, AKTIP, ALDH7A1, ALG14, AMBRA1, AMD1, AMMECR1L, ANK2, ANKRD11, ANKRD18A, ANO4, AP5Z1, APOB, APOBEC3F, AQP10, AQP8, ARAF, ARHGAP21, ARHGEF12, ARHGEF2, ARSH, ASB1, ASB11, ASPH, ASXL1, ATL2, ATN1, ATOSA, ATP10A, ATP13A4, ATP5IF1, BAZ1B, BCAN, BEST3, BLTP2, BNIP1, BNIP3L, BRD2, BRD8, BRPF1, C19orf44, C1RL, C2CD2L, C2orf78, CA12, CABIN1, CACNA1A, CACNA1B, CACNA1E, CACNA1S, CAPN14, CASC3, CASQ2, CCAR1, CCDC136, CCDC146, CCDC17, CCDC191, CCDC80, CCDC88A, CCDC88C, CCDC89, CD1C, CD2AP, CD33, CD48, CD93, CDC50B, CDH26, CDHR5, CELF2, CELSR3, CEMIP, CENPF, CEP295, CEP68, CER1, CERCAM, CFAP410, CFL1, CGNL1, CHMP1B, CHTOP, CHUK, CIAPIN1, CIROZ, CLASP2, CLCA4, CLDN4, CLEC18A, CLEC2A, CLPB, CNNM2, CNOT10, CNP, CNTLN, COG1, COL11A2, COL13A1, COL18A1, COL20A1, COL21A1, COLGALT1, COMMD7, COX7C, CPQ, CPXM2, CROCC, CRTC1, CRX, CSF3R, CSPG5, CSRNP2, CTIF, CUL1, CYP26B1, CYP4F22, DBF4B, DBR1, DCAF5, DCC, DCHS2, DDX28, DDX42, DEF6, DGKD, DGKI, DGLUCY, DIP2C, DIPK2A, DIXDC1, DLGAP3, DLGAP4, DLX6, DMPK, DMTF1, DNAH1, DNAH10, DNAH17, DNAH3, DNAH7, DNAH8, DNAI7, DNAJC10, DNAJC22, DNASE1L1, DOCK3, DOCK9, DSCAM, DUSP26, DYNC2H1, E2F1, E2F2, E2F7, EDA, EDDM3B, EGLN1, EIF4G3, ELAC2, ELFN2, ELOA2, EMB, EMC1, ENPP3, ENTREP3, EPB41L2, EPHB2, EPHB3, EPPK1, ERCC2, ERLIN1, EYS, F13A1, FAH, FAM151A, FAM171A1, FAM181A, FAM221A, FAM43A, FAM47C, FANCM, FBXO10, FBXO41, FCGBP, FCHSD1, FGD6, FHOD3, FLG, FLI1, FLNB, FLT4, FLVCR2, FMN2, FN1, FN3KRP, FOXA1, FOXF2, FOXRED1, FREM1, FREM2, FRMPD1, FRMPD4, FUT1, FUT8, FYTTD1, G3BP1, GABRA1, GAL3ST3, GALNT11, GATAD2A, GATAD2B, GCK, GCNA, GCNT7, GDF5, GFM2, GGT1, GIMAP5, GIT1, GJA10, GJC1, GOLIM4, GP9, GPM6A, GPRC5B, GRHL2, GRIN2A, GRIP1, GTPBP3, GUCY1B1, H2AC21, H2BC14, H4C3, HBS1L, HCN1, HCRTR2, HDAC5, HEPH, HES1, HEY2, HIPK4, HRC, HSPG2, HTR2B, HYDIN, IDH3G, IGF1R, IGFN1, IGHMBP2, IL15RA, IL24, IL27RA, IL2RA, INAVA, INO80B, INPP5D, INSR, INTS1, IPO13, IRS2, ISCA2, ISL2, ISYNA1, ITGAX, ITGB1, ITGB2, ITGB4, ITGB8, JAK2, KALRN, KCNH2, KCNJ15, KHK, KIAA1549, KIAA1614, KIF15, KIF26A, KIF5C, KLC2, KLF5, KLHDC7B, KLHL14, KLHL34, KLK1, KMT2A, KMT2C, KRT15, KRT16, KRTAP13-1, L2HGDH, L3MBTL1, LAMC1, LCE1B, LCE1C, LCN1, LDB1, LDLRAD1, LMX1B, LRBA, LRFN5, LRP2, LRRTM4, LTBP2, LTF, LZTR1, MAB21L1, MAMDC4, MAP1LC3C, MAP2, MAP3K10, MAP3K5, MAP4, MAPKAP1, MBNL3, MDGA1, MEOX2, METTL4, MGAM, MISP, MPP7, MRM3, MRPL46, MRPL57, MSN, MTOR, MUC16, MUC2, MUC4, MUCL3, MYBPC3, MYH8, MYO5C, MYO7B, MYRIP, MYT1L, NACAD, NCAPG, NCOA6, NDUFA5, NDUFV1, NEDD4, NEDD9, NEFH, NEK10, NEXMIF, NFASC, NLRP12, NLRP8, NOB1, NOL4L, NOS3, NOTCH4, NPAT, NPEPPS, NPHP3, NPTX2, NR5A2, NRSN2, NRXN2, NTRK3, NTS, NUP62, NXPE2, NYAP1, NYNRIN, OBSCN, OGFOD1, OR1S1, OR1S2, OR2A14, OR2AG1, OR4C13, OR4K17, OR51A7, OR51D1, OR51T1, OR8A1, OR8G1, OSBP2, OSBPL6, OSTM1, OTOA, PABPC3, PARL, PBRM1, PDAP1, PDE1C, PDE4DIP, PER3, PEX5L, PFKFB4, PGR, PHF19, PHLDB2, PHLDB3, PHRF1, PIEZO2, PIGZ, PIK3CG, PITPNM1, PKHD1L1, PKP3, PLA2G3, PLEKHA6, PLEKHG2, PLEKHG6, PLEKHN1, PMM1, POFUT3, POLG2, POMT1, POMZP3, PPARD, PPFIA4, PPIL2, PPP1R12A, PPP1R13B, PPP1R16B, PPP1R3B, PPP2R2B, PRB3, PREX1, PRICKLE2, PRKAR1B, PROC, PRPH, PRUNE2, PSME4, PTBP3, PTPN5, PTPRN, PTS, QRICH2, RAB3IL1, RADIL, RALGAPA2, RALGDS, RAP1GAP2, RAPGEF2, RAPGEF3, RASAL1, RBM26, REG1A, REPIN1, RERE, RGL1, RHOBTB2, RHOT2, RHPN1, RIMS2, RMND5A, RNF123, RNF213, RPL3, RPS6KB2, RSAD2, RTN2, RUSC2, RYR3, SAMD9, SANBR, SBK1, SCN4A, SCN4B, SCRIB, SDK1, SDK2, SEMA3A, SESN3, SETD1B, SETD2, SEZ6L2, SH3BP5L, SHISA3, SLC10A3, SLC12A6, SLC15A3, SLC1A2, SLC23A3, SLC24A2, SLC25A17, SLC27A1, SLC30A2, SLC5A11, SLC6A3, SLC8A3, SLITRK2, SMARCA2, SMC4, SMOX, SMU1, SNUPN, SNX14, SNX17, SOWAHC, SOX17, SPEN, SPHKAP, SPMAP2, SPRYD3, SPTBN4, SS18L1, SSC5D, STAB2, STAG1, STAT5A, STK11IP, STRA6, STXBP4, STXBP5L, SYMPK, SYNE1, SYNGAP1, TACC2, TAF15, TAF6, TAS1R2, TBC1D10A, TBC1D26, TBC1D5, TBX15, TCHH, TEFM, TEKT2, TENT5B, TFAP2D, TFDP1, TGFBR2, TGFBR3, THOC7, THRA, THSD1, TIAM1, TICRR, TIGD3, TLE1, TLR6, TMC6, TMEM108, TMEM145, TMEM59, TMEM63B, TMEM87A, TMPRSS13, TNFRSF11B, TNR, TOPAZ1, TP53, TRAF6, TRAPPC9, TRIM45, TRIM63, TRPV2, TSC1, TSPAN16, TTC22, TTC23, TTC28, TTLL3, TTN, TUBE1, TUBGCP4, TUBGCP6, TXN2, TYROBP, U2AF1, UBE3B, UBR4, UBXN4, UCHL5, UCK1, ULBP2, UNC45A, UQCC1, URB2, USP29, USP33, VAC14, VARS1, VCPKMT, VIPR2, VWC2, WDR12, WDR35, WDR43, WNK2, XPNPEP2, XPO5, XRCC3, XYLB, XYLT2, ZAN, ZC3H11A, ZEB2, ZFHX3, ZFP14, ZFYVE26, ZGPAT, ZMAT1, ZNF335, ZNF415, ZNF441, ZNF451, ZNF512B, ZNF550, ZNF697, ZNF709, ZNF717, ZNF845, ZNF846, ZNF90, ZSCAN10, ZSCAN25
